Paper: PMC10028822
Gene lists read by software from the paper's tables and supplementary files (Rummagene). Names were converted to human gene symbols, whatever the organism studied; row order is not kept.

Column: media-5.xlsx-Ligand-receptor_pairs-pathway_name
Caption: proximal cell pairs as compared to non-proximal cell pairs within the same cell-type pair (**Supplementary Table 5**)
Genes (109): ADGRE5, AGRN, AGT, ALCAM, AMH, APP, AVP, BRD2, CALCR, CCK, CD200, CD226, CD274, CD40, CD46, CD6, CD70, CD80, CD96, CDH1, CDH5, CHAD, CHDH, CRH, CRYGC, CSPG4, DMP1, EDA, EGF, ENHO, ENTPD1, EPGN, EPO, ERBB2, ESAM, F11R, FCER2, FLT3, FN1, GCG, GDNF, GHRH, GRN, HCRT, HGF, ICOS, IGF1, IL17A, IL1A, IL2, IL4, IL6, KIT, L1CAM, LIFR, MAG, MIF, MPZ, MSTN, NAMPT, NCAM1, NGF, NMU, NODAL, NPFF, NPR1, NPR2, NPY, NTS, OCLN, OSM, OSTN, OXT, PECAM1, PMCH, PROS1, PSAP, PTH, PTN, PTPRC, PTPRM, PVR, QRFP, RELN, RNASE2, SCT, SEMA3B, SEMA3F, SPP1, THBS1, THPO, THY1, TIGIT, TNF, TNFRSF4, TNFRSF8, TNFRSF9, TNFSF10, TNFSF11, TNFSF12, TNFSF13B, TNFSF14, TRH, UCN, VEGFA, VIP, VSIR, VTN, VWF
